Paper: PMC8606546
Gene lists read by software from the paper's tables and supplementary files (Rummagene). Names were converted to human gene symbols, whatever the organism studied; row order is not kept.

Column: mmc1.docx-1-Gene
Caption: Multimedia compenent 1
Genes (19): ABCB1 ABCG2 ACTB CD24 CD44 CDH1 FASN GAPDH ITGA6 NANOG SNAI1 SNAI2 SOX2 SOX4 TUBB TWIST1 VIM ZEB1 ZEB2
